Paper: PMC9476594
Gene lists read by software from the paper's tables and supplementary files (Rummagene). Names were converted to human gene symbols, whatever the organism studied; row order is not kept.

Column: 13023_2022_2477_MOESM1_ESM.docx-0-Gene_name
Caption: Target and whole-exome sequencing were performed as described previously [22]. For Patients **1**  Additional file 1.. List of studied genes
Genes (170): MYOT, RRAS, DES, ALPK3, SYNE1, RANGRF, MRAS, FHOD3, AKAP9, SGCD, LMOD3, TNNI3K, TECRL, TNNC1, PKD1L1, PKP2, CRYAB, CBL, TTN, TNNT2, PLN, SOS1, DMD, RBM20, GJA5, NPPA, TRPM4, MYL3, EYA4, KCNJ2, PTPN11, CALM2, LAMA4, ACTC1, CACNA2D1, NEXN, MYBPHL, SCN1B, CACNB2, MAP2K1, FLNA, SYNPO2L, KCNE1, ACTA1, HCN4, KCNE2, SOS2, MAP2K2, SCN5A, CSRP3, NUP155, DPP6, TTR, KRAS, DNAAF3, PSEN2, ACVR2B, DSC2, ZIC3, SCN3B, DNAAF1, GAA, DSP, ANKRD1, ACADVL, HFE, MYL2, SALL4, JPH2, RAF1, CAV3, KCNA5, BRAF, GPD1L, CRELD1, EMD, MYPN, SNTA1, KCNQ1, LDB3, LEFTY2, TMPO, MYH6, SLMAP, TGFB3, MYL4, GLA, PRKAG2, DMPK, GDF1, DSG2, SHOC2, PSEN1, VCL, MYBPC3, ILK, CALM3, PLEC, SYNM, KCNH2, FHL2, CRPPA, KCNJ5, CACNA1C, MYOF, FHL1, GATA5, PDLIM3, MYLK2, FKTN, SCN2B, KCNE3, TCAP, TNNI3, CMYA5, HAND1, NF1, PRDM16, CALM1, TBX20, NKX2-6, MIB1, KCND3, ANK2, TMEM43, SCN4B, BAG3, MYOZ2, MYH7, MMP21, LRRC10, KCNE5, SPRED1, FXN, NKX2-5, FLNC, GATA6, GATA4, RYR2, CALR3, PPP1CB, LMNA, SDHA, RIT1, CTNNA3, KCNJ8, FKRP, TPM1, LAMP2, TRDN, JUP, LZTR1, GATAD1, HRAS, DTNA, SCN10A, TBX5, ACTN2, CDH2, PPA2, NEBL, MYOM1, SPEG, AGK, ANO5, PLEKHM2, NRAS, SCNN1G, DYSF, CASQ2
